Source: Rummagene, which extracts columns of genes from supplementary tables. Genes are given as human symbols even where the study used another organism, and not in the table's order.

Genes (23): ATM BCL2 BMAL1 CDC42 DGAT1 EFEMP1 EGR1 ERCC6 FGF23 GHR GRN HBP1 HESX1 INSR IRS1 NCOR1 PDGFRB PIK3CB PLCG2 PTPN1 STAT5A STAT5B VCP
Column: main.nxml--Unnamed_0
Caption: that 20% (23/115) of the genes in the long-lived group were rapidly evolving genes (**Table 2**)  List of rapidly evolving genes in long-lived group identified using the clade model CGeneARNTLATMBCL2CDC42DGAT1EFEMP1EGR1ERCC6FGF23GHRGRNHBP1HESX1INSRIRS1NCOR1PDGFRBPIK3CBPLCG2PTPN1STAT5ASTAT5BVCP

Paper: PMC8454735
